Paper: PMC3432516
Gene lists read by software from the paper's tables and supplementary files (Rummagene). Names were converted to human gene symbols, whatever the organism studied; row order is not kept.

Column: fphys-03-00339.pdf-5-Unnamed_0
Genes (26): SLC12A8 SLC7A7 TRAF3IP2 TM7SF2 TM4SF1 SGK3 THBS3 STAP2 SYVN1 SLC35H1 TACSTD2 TGIF2 TBC1D10A SLC25A20 SNX1 TLR4 SNURF SLC26A6 SEMA5A SEMA3B SLC1A3 TP53INP1 TLE1 SLC9A9 TAPBP SLITRK4

Column: fphys-03-00339.pdf-5-Unnamed_1
Genes (25): TRIM47 TRIM9 ZNF521 ZNF580 TREX1 WDR81 UBOX5 IKZF2 VIT ZNF266 WNT2 WDR33 UNC13B TRAPPC6A VPS8 UTP15 ZCRB1 ZNF586 ZFYVE27 VWCE USH1G TTLL1 ZNF589 MZF1 VPS13C

Column: fphys-03-00339.nxml--Target
Caption: (0.05%). Blocking was carried out using Odyssey Blocking buffer (LI-COR, Lincoln, USA) diluted to **1**  List of the pre-validated antibodies used in reverse phase protein array (RPPA)ERK1/2PRAS40AKTPEPCK4EBP1TSC1TSC2CD36
Genes (6): AKT1 TSC1 PCK2 TSC2 CD36 AKT1S1
